Paper: PMC7444390
Gene lists read by software from the paper's tables and supplementary files (Rummagene). Names were converted to human gene symbols, whatever the organism studied; row order is not kept.

Column: Supplementary_Data4.xlsx-Up_Pathway_Gene-symbol
Caption: functions of the differentially expressed genes based on the KEGG database were the enriched (**Table SIII**)  Table SIII. Pathway enrichment analysis of differentially expressed genes between normal aortas and Marfan syndrome tissues
Genes (62): ABCG1, ACKR1, ACTC1, ACTG2, ACTN2, ADRA1D, ADRA2C, AKR1C1, AKR1C2, ALDH1B1, AMPH, AOC3, AOX1, ATP1A2, BAG2, BAMBI, BTG3, C4B, CA3, CACNB2, CD209, CD34, CFD, CHRM4, CREB5, CYP1A1, DDIT4, DES, DNAJB1, DUSP16, ENPP1, ENPP6, FLNC, FOXG1, GALNT16, HPD, HSPA1A, HSPA1B, HSPB1, ITGA7, ITGA9, LAMA2, NPY1R, NTN1, OR51B6, OR52E6, OR5V1, P2RY14, PIP5K1C, POLR2D, PPP1R1A, PYGB, RYR3, S1PR3, SCNN1B, SLC22A3, SORBS1, TGFB2, TNFRSF12A, TNXB, TSPAN7, VCP

Column: Supplementary_Data4.xlsx-Up_Pathway_Gene-map_name
Genes (46): ABCG1, ACOX1, ACTC1, ACTG2, ADRA1D, ADRA2C, AKR1C1, AKR1C2, AMPH, AOC3, BAG2, BAMBI, C4A, CACNB2, CD209, CD34, CFD, CHRM4, CREB5, CYP1A1, DDIT4, DES, DNAJB1, DUSP5, ENPP6, FLNA, HPD, HSPB1, ITGA7, ITGA9, NPY1R, NTN1, P2RY14, PIKFYVE, POLR2D, PPP1R1A, RYR3, S1PR3, SCNN1B, SLC22A3, SORBS1, TGFB2, TNFRSF12A, TOB1, TSPAN7, VCP

Column: Supplementary_Data4.xlsx-Down_Pathway_Gene-symbol
Genes (176): AASS, ADH1C, ALCAM, ALG13, ANGPT1, ANGPT2, ARHGAP5, ARHGEF6, ATF6, ATP1B3, ATP6V1D, B3GALT2, BCL2A1, BHLHE40, BIRC2, BTG2, CACNA2D1, CACNB4, CAPZA1, CCNH, CD46, CD58, CEL, CH25H, CHMP1B, CIRSR, CLEC7A, CLOCK, COL10A1, CTH, CXCL2, CXCL8, DCLRE1C, DDIT3, DIS3, DOCK4, DYNC2H1, EDNRA, EGR1, EGR2, EGR3, EIF1AX, EIF2AK2, EIF2S3, EML4, ENPEP, ETNK1, FAR1, FAS, FBXO32, FCGR3B, FGF1, FGF7, FOS, FOSB, FYB1, GADD45B, GALNT1, GK, GLRB, GPCPD1, H3-3B, HACD4, HES1, HLA-C, HLA-DQA1, HLA-DRB4, HNRNPU, HSPA1B, ICAM1, ID3, ID4, IFIH1, IFIT1, IL1B, IL6, ITGA1, ITGB8, IVNS1ABP, JMJD1C, JUNB, KCNJ15, LRRK2, MARCKS, MBOAT2, MCM2, MEN1, MGAT4C, MTREX, NAIP, NAMPT, NDUFB2, NFKBIZ, NMRK1, NOP58, NR4A1, NR4A2, NR4A3, NRXN1, ORC2, PANK2, PCF11, PDE10A, PDE1A, PDE3A, PDGFRA, PGAP1, PGM2, PIGK, PIK3CA, PLA2R1, PLAUR, PLK2, POLK, PPIP5K2, PPM1A, PRKAA2, PTCH1, PTGER3, PTGS2, RANBP2, RAPGEF5, RASA2, RB1CC1, RDX, REL, RFC1, RGPD1, RGPD8, RGS2, RIGI, RPE, RSAD2, RSL24D1, SAT1, SCN7A, SELE, SESN3, SGK1, SHC4, SIK1, SKIL, SLC33A1, SLC38A2, SMN1, SMN2, SOCS3, SP100, SRSF1, ST6GALNAC5, TAS2R13, TAS2R14, TAS2R19, TAS2R20, TAS2R30, TAS2R50, TFPI, TFRC, THBS1, THOC1, TLR3, TNFAIP3, TNFSF13B, TOB1, TRPM7, TTN, TUSC3, U2SURP, UAP1, UBE2W, UGCG, VAMP4, VNN2, WDR75, ZFP36, ZFYVE16

Column: Supplementary_Data4.xlsx-Down_Pathway_Gene-map_name
Genes (124): AASS, ALCAM, ALG13, ANGPT1, ANGPT2, ARHGAP5, ARHGEF6, ATF6, ATP1B1, B3GALT2, BCL2A1, BHLHE40, CACNA2D1, CACNB4, CCNH, CD200, CD46, CD58, CEL, CH25H, CHMP1A, CLEC7A, CLOCK, CTH, CXCL8, DCLRE1C, DDIT3, DIS3, DOCK4, EDNRA, EGR1, EGR2, EGR3, EIF2AK2, EIF2S3, EML4, ENPEP, FAS, FGF1, FOS, FOSB, FYB1, GADD45A, GLRB, GPCPD1, HES1, HNRNPU, ICAM1, ID3, ID4, IFIH1, IFIT1, IL1B, IL6, ITGA1, ITGB8, IVNS1ABP, JMJD1C, JUNB, LRRK2, MARCKS, MCM2, MEN1, MGAT4C, NAIP, NAMPT, NDUFB2, NFKBIZ, NOP58, NR4A1, NR4A2, NR4A3, ORC2, PCF11, PDE3A, PDGFRA, PGAP1, PGM2, PLAUR, PLK2, POLK, PPM1A, PRKAA2, PTCH1, PTGER3, PTGS1, PTGS2, RANBP2, RAPGEF5, RASA2, RB1CC1, RDX, REL, RFC1, RGS2, RIGI, RSAD2, SCN7A, SELE, SGK1, SHC4, SIK1, SKIL, SLC33A1, SLC38A2, SOCS3, SP100, ST6GALNAC5, TFPI, TFRC, THBS1, THOC1, TLR3, TNFAIP3, TNFSF13B, TOB1, TRPM7, TTN, U2SURP, UAP1, UBE2W, UGCG, VAMP4, ZFYVE9

Column: Supplementary_Data3.xlsx-Up_GO_Gene-Gene_symbol
Caption: GO analysis was performed to enrich the significant functions of the differentially expressed genes (**Table SII**)  Table SII. Gene Ontology enrichment analysis of differentially expressed genes between normal aortas and Marfan syndrome tissues
Genes (141): ABCG1, ACKR1, ACTC1, ACTG2, ACTN2, ADRA1D, ADRA2C, AKR1C1, AKR1C2, ALDH1B1, AMPH, ANXA8, AOC3, AOX1, APCDD1, ARID5A, ARID5B, ASB2, ATP1A2, BAG2, BAMBI, BTG3, C4B, C6orf15, CA3, CACNB2, CALB2, CARTPT, CCN5, CD163L1, CD209, CD34, CDC50B, CDH8, CFD, CHAC1, CHRM4, CLEC10A, CNN1, CPAMD8, CREB5, CYP1A1, CYP4B1, CYTL1, DCHS1, DDIT4, DES, DNAJB1, DNAJB5, DPT, DUSP16, ENPP1, ENPP6, EPPK1, FAIM2, FBLN5, FLNC, FOXG1, FSTL3, GALNT16, GAREM1, GFRA2, GPRC5A, GPRC5B, HPD, HSPA1A, HSPA1B, HSPB1, HSPB6, IGFBPL1, IL31RA, ITGA7, ITGA9, ITLN1, ITM2C, KCNIP3, KRT19, LAMA2, LDOC1, LRRN1, LYVE1, MAP1B, MAS1L, MFAP4, MSLN, MUC16, MYO18B, MYOC, MYOCD, MYOM1, MYOZ2, NEDD9, NLGN4Y, NPY1R, NT5DC3, NTN1, OR51B6, OR52E6, OR5V1, P2RY14, PCDH11Y, PCDHB4, PDGFRL, PDLIM1, PDPN, PGM5, PIP5K1C, PKHD1L1, PLXNA4, POPDC1, PPP1R1A, PYGB, RASL12, RBP4, RHOB, RNASE1, RNF115, RYR3, S1PR3, SAMD4A, SCNN1B, SELENBP1, SLC22A3, SLC47A1, SLPI, SMOC1, SOHLH1, SORBS1, TGFB2, TIMP4, TNFRSF12A, TNXB, TPSAB1, TPSD1, TSPAN7, TTLL11, TXNIP, UPK1B, VCP, VIT, VPREB3

Column: Supplementary_Data3.xlsx-Down_GO_Gene-Unnamed_2
Genes (354): AASS, ADAMTS4, ADH1C, ALCAM, ALG13, ANGPT1, ANGPT2, ANKRD49, ARHGAP15, ARHGAP5, ARHGEF6, ARID4A, ARL17B, ARL5B, ARRDC3, ARRDC4, ASCC3, ATF6, ATF7IP, ATP11C, ATP1B3, ATP6V1D, ATRNL1, B3GALT2, BAZ1A, BCL2A1, BCLAF1, BHLHE40, BIRC2, BLZF1, BTG2, C2CD3, C9orf72, CACNA2D1, CACNB4, CAPN7, CAPRIN2, CAPZA1, CAST, CCDC14, CCNH, CCNL1, CD46, CD58, CD69, CDH19, CDK13, CDK17, CEBPZ, CENPC, CEP126, CEP162, CEP20, CEP290, CETN3, CH25H, CHD1, CHL1, CHML, CHMP1B, CHURC1, CIRSR, CKAP2, CLEC2B, CLEC2D, CLEC7A, CLOCK, CNST, COL10A1, COPS2, CREBZF, CTH, CWC22, CXCL2, CXCL8, DCLRE1C, DDX60, DIS3, DMTF1, DOCK10, DOCK4, DSEL, DYNC2H1, ECM2, EDNRA, EGR1, EGR2, EGR3, EIF1AX, EIF2AK2, EIF2S3, EML4, ENPEP, EPS8, ERV3-1, ETNK1, FAP, FAR1, FAS, FBXO32, FCGR3B, FERRY3, FGF1, FGF7, FOS, FOSB, FRY, FYB1, GADD45B, GALNT1, GAS2L3, GCC2, GK, GK5, GLRB, GPCPD1, GPR135, GPR183, H3-3B, HACD4, HES1, HLA-C, HLA-DQA1, HLA-DRB4, HNRNPU, HSPA1B, ICAM1, ID3, ID4, IER3, IFI16, IFI44, IFIH1, IFIT1, IFIT2, IFIT3, IFT74, IFT80, IL1B, IL6, INSIG2, ITGA1, ITGB8, IVNS1ABP, JMJD1C, JUNB, KCNJ15, KCTD9, KLF10, KLF8, KRCC1, KRR1, KTN1, LARP7, LCORL, LRRCC1, LRRK2, LUC7L3, LY75, MARCKS, MBOAT2, MFHAS1, MGAT4C, MIS18BP1, MKLN1, MKX, MNDA, MOXD1, MTPN, MTREX, MYO1B, NABP1, NAIP, NAMPT, NAP1L1, NDUFB2, NEMF, NFE2L3, NFIL3, NFKBIZ, NMRK1, NOP58, NPAT, NR2F2, NR4A1, NR4A2, NR4A3, NRARP, NRXN1, NSUN6, ORC2, OSBPL8, OSGIN2, OXR1, PANK2, PAXBP1, PCF11, PDE10A, PDE1A, PDE3A, PDGFRA, PEAK1, PELI1, PGAP1, PGM2, PHLDA1, PHTF2, PIBF1, PIGK, PIK3CA, PJA2, PLA2R1, PLAUR, PLEKHH2, PLK2, PLSCR1, PMP2, POLK, PPIG, PPIP5K2, PPM1A, PPP1R15B, PRKAA2, PRMT9, PTCH1, PTGER3, PTGS2, PTPN12, RANBP2, RANBP3L, RAP2A, RAPGEF5, RASA2, RASGEF1B, RB1CC1, RBM26, RC3H1, RDX, REL, RFC1, RFTN2, RGPD1, RGPD6, RGPD8, RGS16, RGS2, RIGI, RNF122, RNF149, RNF152, RNF217, RNPC3, RPE, RSAD2, RSL24D1, SAMSN1, SAT1, SCFD1, SCG2, SCGB3A2, SCN7A, SELE, SENP7, SERPINE2, SESN3, SGK1, SHC4, SIK1, SKIL, SLC20A1, SLC2A14, SLC2A3, SLC33A1, SLC35F5, SLC36A4, SLC38A2, SLC5A3, SMC2, SMC4, SMC5, SMCHD1, SMN1, SMN2, SNX7, SOCS3, SOX5, SP100, SRSF1, ST6GALNAC2, ST6GALNAC5, STXBP3, STXBP5, SYTL2, TAS2R13, TAS2R14, TAS2R19, TAS2R20, TAS2R30, TAS2R50, TBC1D15, TFPI, TFRC, THBS1, THOC1, THSD7A, TIA1, TLR3, TMF1, TMOD2, TMOD3, TNFAIP3, TNFAIP6, TNFSF13B, TOB1, TRPM7, TTC21B, TTN, TUSC3, TXLNG, U2SURP, UACA, UAP1, UBE2W, UBR1, UFL1, UGCG, USP15, USP16, UTRN, VAMP4, VNN2, VPS13A, WASHC4, WDR19, WDR75, WSB1, ZFAND5, ZFP36, ZFYVE16, ZMAT1, ZNF10, ZNF107, ZNF117, ZNF141, ZNF148, ZNF226, ZNF280D, ZNF331, ZNF460, ZNF571, ZNF600, ZNF638, ZNF678, ZRANB2

Column: Supplementary_Data5.xlsx-coexpression_correlation-Table_SIV_lncRNA-mRNA_coexpression_network_analysis_of_differentially_expressed_genes_between_normal_aortas_and_Marfan_syndrome_tissues
Caption: A lncRNA-mRNA coexpression network was constructed to identify the interactions between mRNAs and lncRNAs (**Table SIV**)  Table SIV. lncRNA-mRNA coexpression network analysis of differentially expressed genes between normal aortas and Marfan syndrome tissues
Genes (226): ACTC1, ADAMTS4, ADH1C, ADRA2C, ALCAM, ALDH1B1, AMPH, ANKRD12, ANKRD36, ANKRD36B, ANKRD36C, ANKRD44, AOC3, AOX1, APCDD1, ARL5B, ARRDC3, ARRDC4, ATF7IP, ATP11C, ATP1A2, ATP1B3, ATP6V1D, BAG2, BAZ1A, BCLAF1, BIRC2, BIVM, BROX, BTBD8, BTG3, C6orf15, C9orf72, CACNA2D1, CAPRIN2, CAPZA1, CAST, CCDC14, CCDC190, CCNH, CD46, CEBPZ, CENPC, CEP162, CEP290, CFD, CHD1, CHRM4, CKAP2, CLEC10A, CLEC2B, CLEC2D, CLOCK, CNN1, CREB5, CREBZF, CXCL8, DES, DMTF1, DOCK4, DSEL, DYNC2H1, ECM2, EGR2, EGR3, EIF1AX, EML4, ENPEP, ENPP1, EPPK1, EPS8, ERV3-1, ETNK1, FAR1, FAS, FERRY3, FIBIN, FILIP1, FLNC, FNBP4, GADD45B, GCC2, GK5, GOLGA8Q, GPCPD1, GPRC5B, HACD4, HLA-C, HLA-DQA1, HLA-DRB4, HPD, HSPA1B, HSPB1, HSPB6, ID4, IFT80, IL31RA, INSIG2, ITGA7, JMJD1C, KCTD9, KTN1, LAMA2, LARP7, LMBRD2, LRRK2, LY75, MBOAT2, MFAP4, MGAT4C, MIS18BP1, MKLN1, MOB3B, MTPN, MTREX, MYO1B, MYOC, MYOCD, NABP1, NAIP, NAP1L1, NDUFB2, NEMF, NFE2L3, NOP58, NPAT, NR2F2, NR4A1, NRARP, NSUN6, NTN1, P2RY14, PANK2, PAXBP1, PDE3A, PDGFRA, PGAP1, PGM2, PHLDA1, PIBF1, PJA2, PLA2R1, PLEKHH2, PLK2, POPDC1, PPIP5K2, PPM1A, PPP1R15B, PPP1R1A, PTGER3, PTPN12, PYGB, RANBP2, RAP2A, RASA2, RASGEF1B, RBM26, RESF1, RGPD1, RGPD6, RGPD8, RIGI, RNF149, RNF217, RPE, S1PR3, SAMD9L, SAMSN1, SAT1, SCFD1, SELE, SELENBP1, SENP7, SERPINE2, SGK1, SKIL, SLC20A1, SLC22A3, SLC2A3, SLC33A1, SLC35F5, SLC36A4, SLC5A3, SMC4, SMC5, SMCHD1, SOHLH1, SORBS1, STUM, SYAP1, SYTL2, TAS2R13, TAS2R19, TAS2R30, TEX9, TFPI, TFRC, THAP2, THSD7A, TIA1, TIMP4, TLR3, TMF1, TNFAIP3, TRPM7, TTC14, TTN, U2SURP, UGCG, USP15, UTRN, VCP, WDR75, WSB1, ZFP36, ZFYVE16, ZMAT1, ZNF107, ZNF117, ZNF141, ZNF226, ZNF280D, ZNF331, ZNF678, ZNF704, ZRANB2

Column: Supplementary_Data5.xlsx-coexpression_correlation-Unnamed_2
Genes (215): ADRA1D, ADRA2C, ALDH1B1, ALG13, AMPH, ANGPT2, ANKRD36, ANKRD36B, ANKRD36C, AOC3, APCDD1, ARHGEF6, ARID5A, ASB2, ATF6, ATF7IP, B3GALT2, BCLAF1, BIRC2, BIVM, BTG2, C2CD3, C6orf15, C9orf72, CAPN7, CAPRIN2, CAPZA1, CARTPT, CAST, CCDC14, CCDC186, CCN5, CCNH, CCNL1, CD46, CD58, CDC50B, CEP126, CEP20, CEP95, CHD1, CHML, CHMP1B, CHURC1, CIRSR, CLEC2D, CLOCK, CNN1, CPAMD8, CREBZF, CYP4B1, DCLRE1C, DDX60, DMTF1, DNAJB14, DSEL, DYNC2H1, EDNRA, EGR3, EIF1AX, ENPEP, EPS8, FAS, FGF7, FLNC, FNBP4, FOS, FOSB, GADD45B, GALNT16, GAS2L3, GCC2, GK5, GLRB, GPR183, HACD4, HLA-C, HLA-DQA1, HSPB1, ICAM1, IER3, IFIH1, IFIT1, IFIT3, IFT74, IL1B, IL31RA, IL6, ITGA1, ITGA7, ITGB8, ITM2C, JMJD1C, JUNB, KCNIP3, KCTD9, LCORL, LDOC1, LMBRD2, LUC7L3, LYRM7, MAP1B, MBOAT2, MFHAS1, MGAT4C, MICU3, MKX, MOSPD2, NAIP, NDUFB2, NEMF, NFIL3, NFKBIZ, NPAT, NR4A2, NR4A3, NSUN6, NTN1, ORC2, OXR1, PANK2, PAXBP1, PCF11, PDE10A, PGAP1, PGM2, PGM5, PHTF2, PIBF1, PIGK, PIP5K1C, PJA2, PLGLB1, POLK, PPIP5K2, PPP1R15B, PPP1R1A, PRMT9, PTCH1, PTGER3, PTGS2, PTPN12, PYGB, RANBP2, RAP2A, RAPGEF5, RASA2, RASGEF1B, RASL12, RB1CC1, RBM26, RBM43, RBP4, REL, RGS16, RGS2, RIGI, RNF217, SAMSN1, SAT1, SCFD1, SERPINE2, SESN3, SIK1, SKIL, SLC22A3, SLC2A14, SLC2A3, SLC33A1, SLC35F5, SMC5, SNX7, SOCS3, SOHLH1, SOX5, SP100, ST6GALNAC5, STUM, STXBP3, TAS2R20, TAS2R30, TAS2R50, TEX9, TFPI, THAP2, THOC1, TIA1, TIMP4, TLR3, TMF1, TMOD2, TNFAIP3, TNFRSF12A, TOB1, TRPM7, TSPAN7, TTC14, TTC21B, TTLL11, TTN, USP16, VPREB3, WASHC4, WSB1, ZFAND5, ZFYVE16, ZMAT1, ZNF10, ZNF148, ZNF226, ZNF280D, ZNF331, ZNF600, ZNF638, ZRANB2

Column: Supplementary_Data5.xlsx-degree_of_gene-Gene_Symbol
Genes (333): ACTC1, ADAMTS4, ADH1C, ADRA1D, ADRA2C, ALCAM, ALDH1B1, ALG13, AMPH, ANGPT2, ANKRD12, ANKRD36B, ANKRD36C, ANKRD44, AOC3, AOX1, APCDD1, ARHGEF6, ARID5A, ARL5B, ARRDC3, ARRDC4, ASB2, ATF6, ATF7IP, ATP11C, ATP1A2, ATP1B3, ATP6V1D, B3GALT2, BAG2, BAZ1A, BCLAF1, BIRC2, BIVM, BROX, BTBD8, BTG2, BTG3, C2CD3, C6orf15, C9orf72, CACNA2D1, CAPN7, CAPRIN2, CAPZA1, CARTPT, CAST, CCDC14, CCDC186, CCDC190, CCN5, CCNH, CCNL1, CD46, CD58, CDC50B, CEBPZ, CENPC, CEP126, CEP162, CEP20, CEP290, CEP95, CFD, CHD1, CHML, CHMP1B, CHRM4, CHURC1, CIRSR, CKAP2, CLEC10A, CLEC2B, CLEC2D, CLOCK, CNN1, CPAMD8, CREB5, CREBZF, CXCL8, CYP4B1, DCLRE1C, DDX60, DES, DNAJB14, DOCK4, DSEL, DYNC2H1, ECM2, EDNRA, EGR2, EGR3, EIF1AX, EML4, ENPEP, ENPP1, EPPK1, EPS8, ERV3-1, ETNK1, FAR1, FAS, FERRY3, FGF7, FIBIN, FILIP1, FLNC, FNBP4, FOS, FOSB, GADD45B, GALNT16, GAS2L3, GCC2, GK5, GLRB, GOLGA8Q, GPCPD1, GPR183, GPRC5B, HACD4, HLA-C, HLA-DQA1, HLA-DRB4, HPD, HSPA1B, HSPB1, HSPB6, ICAM1, ID4, IER3, IFIH1, IFIT1, IFIT3, IFT74, IFT80, IL1B, IL31RA, IL6, INSIG2, ITGA1, ITGA7, ITGB8, ITM2C, JMJD1C, JUNB, KCNIP3, KCTD9, KTN1, LAMA2, LARP7, LCORL, LDOC1, LMBRD2, LRRK2, LUC7L3, LY75, LYRM7, MAP1B, MBOAT2, MFAP4, MFHAS1, MGAT4C, MICU3, MIS18BP1, MKLN1, MKX, MOB3B, MOSPD2, MTPN, MTREX, MYO1B, MYOC, MYOCD, NABP1, NAIP, NAP1L1, NDUFB2, NEMF, NFE2L3, NFIL3, NFKBIZ, NOP58, NPAT, NR2F2, NR4A1, NR4A2, NR4A3, NRARP, NSUN6, NTN1, ORC2, OXR1, P2RY14, PANK2, PAXBP1, PCF11, PDE10A, PDE3A, PDGFRA, PGAP1, PGM2, PGM5, PHLDA1, PHTF2, PIBF1, PIGK, PIP5K1C, PJA2, PLA2R1, PLEKHH2, PLGLB1, PLK2, POLK, POPDC1, PPIP5K2, PPM1A, PPP1R15B, PPP1R1A, PRMT9, PTCH1, PTGER3, PTGS2, PTPN12, PYGB, RANBP2, RAP2A, RAPGEF5, RASA2, RASGEF1B, RASL12, RB1CC1, RBM26, RBM43, RBP4, REL, RESF1, RGPD1, RGPD6, RGPD8, RGS16, RGS2, RIGI, RNF149, RNF217, RPE, S1PR3, SAMD9L, SAMSN1, SAT1, SCFD1, SELE, SELENBP1, SENP7, SERPINE2, SESN3, SGK1, SIK1, SKIL, SLC20A1, SLC22A3, SLC2A14, SLC2A3, SLC33A1, SLC35F5, SLC36A4, SLC5A3, SMC4, SMC5, SMCHD1, SNX7, SOCS3, SOHLH1, SORBS1, SOX5, SP100, ST6GALNAC5, STUM, STXBP3, SYAP1, SYTL2, TAS2R13, TAS2R19, TAS2R20, TAS2R30, TAS2R50, TEX9, TFPI, TFRC, THAP2, THOC1, THSD7A, TIA1, TIMP4, TLR3, TMF1, TMOD2, TNFAIP3, TNFRSF12A, TOB1, TRPM7, TSPAN7, TTC14, TTC21B, TTLL11, TTN, U2SURP, UGCG, USP15, USP16, UTRN, VCP, VPREB3, WASHC4, WDR75, ZFAND5, ZFP36, ZFYVE16, ZMAT1, ZNF10, ZNF107, ZNF117, ZNF141, ZNF148, ZNF226, ZNF280D, ZNF331, ZNF600, ZNF638, ZNF678, ZNF704, ZRANB2
